Paper: PMC12888759
Gene lists read by software from the paper's tables and supplementary files (Rummagene). Names were converted to human gene symbols, whatever the organism studied; row order is not kept.

Column: JCLA-40-e70153.nxml-TABLE_1-Unnamed_0; JCLA-40-e70153-s001.docx-0-Soluble_ICs
Genes (13): CD40, CD27, LAG3, VSIR, TNFRSF18, CTLA4, CD40LG, IDO1, CD80, TNFRSF9, TNFSF18, HAVCR2, ICOSLG
